Source: Rummagene, which extracts columns of genes from supplementary tables. Genes are given as human symbols even where the study used another organism, and not in the table's order.

Genes (53): ADAM17, APH1A, APH1B, ATXN1, ATXN1L, CIRSR, CREBBP, CTBP1, CTBP2, DLL1, DLL3, DLL4, DTX1, DTX2, DTX3, DTX3L, DTX4, DVL1, DVL2, DVL3, EP300, HDAC1, HDAC2, HES1, HES5, HEY1, HEY2, HEYL, JAG1, JAG2, KAT2A, KAT2B, LFNG, MAML1, MAML2, MAML3, MFNG, NCOR2, NCSTN, NOTCH1, NOTCH2, NOTCH3, NOTCH4, NUMB, NUMBL, PSEN1, PSEN2, PSENEN, PTCRA, RBPJ, RBPJL, RFNG, SNW1
Column: cancers-13-00768.nxml--logFC
Caption: 3. Interestingly, a frequency of over 13.6% was observed for NOTCH2 CNVs in LUAD (**Table 4**)  Frequency of mutation and CNVs (mut/CNV) in core components of Notch. Table contains only those members for which values were found in cBioPortalAPH1ACREBBPDTX1EP300HDAC1HEY1MAML2NCOR2NCSTNNOTCH1NOTCH2NOTCH3NOTCH4

Genes (35): ADAM17, APH1A, APH1B, DLL1, DLL3, DLL4, HES1, HES5, HEY1, HEY2, HEYL, JAG1, JAG2, KAT2A, KAT2B, LFNG, MAML1, MAML2, MAML3, MFNG, NCOR2, NCSTN, NOTCH1, NOTCH2, NOTCH3, NOTCH4, NUMB, NUMBL, PSEN1, PSEN2, PSENEN, PTCRA, RBPJ, RBPJL, RFNG
Column: cancers-13-00768.nxml--Disease_Free_Survival; cancers-13-00768.nxml--Overall_Survival

Genes (13): APH1A, CREBBP, DTX1, EP300, HDAC1, HEY1, MAML2, NCOR2, NCSTN, NOTCH1, NOTCH2, NOTCH3, NOTCH4
Column: cancers-13-00768.nxml--NAME

Paper: PMC7918426
